Paper: PMC10056986
Source: Rummagene, which extracts columns of genes from supplementary tables. Genes are given as human symbols even where the study used another organism, and not in the table's order.

Column: pharmaceuticals-16-00365.nxml--Kinase
Caption: by IDBS. The assay reaction conditions of ZSP1273 against 24 kinases are shown in **Table 4**  Assay reaction conditions of ZSP1273 against 24 kinasesABL1Aurora ACAMK2 alphaCDK2CHK1CK1 alphaDYRK3EPHA2FGFR1GSK3 betaJAK2JNK1KDRLCKMAP4K4MAPKAPK2MINKMST4p38 alphaPDK1PKASRCTAOK2TNIK
Genes (18): ABL1, CDK2, CHEK1, DYRK3, EPHA2, FGFR1, JAK2, KDR, LCK, MAP4K4, MAPK8, MAPKAPK2, MINK1, PDK1, SRC, STK26, TAOK2, TNIK
